Source: Rummagene, which extracts columns of genes from supplementary tables. Genes are given as human symbols even where the study used another organism, and not in the table's order.

Genes (21): ACVR2A, AKT3, ALG3, CDYL, CRKL, FAM114A2, FIP1L1, FUT8, HIPK3, ITCH, NR3C1, PDLIM5, PICALM, PTPRA, RAPGEF5, RBM39, SLC41A2, SLC8A1, TPPP, UBAP2, ZKSCAN1
Column: mmr-23-05-11946.nxml--Unnamed_1
Caption: arrest, consequently facilitating the progression of BC; circCDYL is generated from the CDYL gene (**Table II**)  circRNAs act as tumor suppressors in bladder, prostate and renal cancer: Summary of circRNA names, including their ID number, host genes, mechanisms, functions and clinical applicationsHost geneFAM114A2ACVR2APTPRAFUT8TPPPSLC8A1FIP1L1LINC00632SLC41A2PICALMNR3C1ZKSCAN1Foxo3ALG3CDYLEPB41L2/UTRNHIPK3PDLIM5AMOTL1LCRKLITCHRBM39AKT3C3P1RAPGEF5UBAP2

Paper: PMC7974260
